Paper: PMC11406573
Source: Rummagene, which extracts columns of genes from supplementary tables. Genes are given as human symbols even where the study used another organism, and not in the table's order.

Column: ol4c02415_si_001.pdf-67-O1
Genes (9): C2 SUPT20H C9 BBS9 C6 C3 C5 PLEKHM1 TBL1XR1
